Paper: PMC10092010
Gene lists read by software from the paper's tables and supplementary files (Rummagene). Names were converted to human gene symbols, whatever the organism studied; row order is not kept.

Column: BDR2-115-205-s002.xlsx-Basic_information_of_samples-SamplesID
Caption: injured lip (IL) tissues and five self‐normal lip (SNL) tissues from NSCLP patients (Table **S1**)  TABLE S1 Supporting information  Click here for additional data file
Genes (8): IL5, IL2, IL4, IL7, IL1A, CXCL8, IL6, IL3

Column: BDR2-115-205-s001.xlsx-IL_vs_SNL_hyper-DMRs_gene-Gene_name
Caption: were identified when considering CG content, including 1,225 hypermethylated and 1,486 hypomethylated DMRs (Table **S2**)  TABLE S2 Supporting information  Click here for additional data file
Genes (616): CSF2RA, ERI3, CEP41, C1orf21, GRIK4, DMRTA2, OTUD5, NPAS3, CDH11, DNAH3, ANKRD35, ATP8A2, C5orf63, ZNF275, HADHA, IQSEC2, SND1, ZNF253, CNTNAP5, CTHRC1, ANKS1B, PLP2, NLGN3, SPINK9, ATXN7L1, RNF5, BRCC3, CRISP2, NXN, MPPE1, MCC, VPS72, ZNF630, PASD1, EXOSC7, XPO6, ATXN1, CDH20, BCL2L11, CSMD1, RYR2, RBM3, PLAGL1, RLIM, ABCB1, INTS6L, ZBTB8B, UBR3, NEDD4L, TBX3, SNX29, GSDME, AMOT, H6PD, PRICKLE2, GABRB3, ANKRD6, MGLL, KIF25, TFAP2B, COLGALT2, ALPK3, AKAP11, DNER, PHF6, AVPR2, GNPTAB, TBC1D1, SYNE1, CCDC28A, AIFM1, FOXP1, ZFHX3, FBXO40, UNC79, KRT8, NECTIN2, SCRN1, GPR176, SERGEF, NBEA, MAGED1, NBPF3, TEAD1, DCDC2C, PRKCZ, WWOX, TPCN1, CPVL, MAB21L2, HNRNPU, SNX18, STAB2, NXNL2, TRAPPC9, ATP6V0A4, RERGL, LHX2, CSMD2, DSCAML1, RBM24, A1CF, FAM135B, AGPAT1, PDE4B, TBPL2, MBP, CFAP161, SEMA3A, MAGEE1, TOMM7, OGT, RNF128, DISC1, EN1, FGD1, PTPRM, RBM10, ZNF366, ARHGAP36, CUX2, GABRA3, CYGB, EPHA6, CHN2, FAN1, DEPDC1B, GNAL, POU3F3, NDUFB3, SEMA4B, BBS9, TOP6BL, TPTE2, NOX5, BCKDHA, MECOM, RGPD2, PAPSS2, RGS12, WDR93, MYO1D, NSD2, STOX2, UXT, HAUS7, MYRIP, CTNNA2, GALNT1, RXRA, UNC13C, SFT2D3, TRO, CLDN14, WDFY4, MAMLD1, RUFY1, MAGI2, COX19, AFAP1, AHRR, SYP, CEMIP2, COL27A1, TFPT, ZNF532, CNTNAP2, ABCC2, CHIC1, PIK3C2G, EBP, SHANK2, PITX1, HMGN5, ASXL3, PRKCB, SAMD9L, L1CAM, PPP1R3F, NADSYN1, SLC12A8, CCN4, HNRNPH2, COG7, CTSH, SDK1, CADPS2, TMEM87A, LRBA, ERCC5, GALNT14, GNE, EOLA2, ASB2, CDC42, FUNDC2, APOOL, PTPRN2, SKAP2, MYO3B, CCDC194, GREB1, ITPR2, PRDM16, GTF2IRD2B, ARHGEF10, PDXK, ZNRF3, XKR4, WIF1, NRK, PCYT1B, PCSK2, CCDC88C, ATCAY, SLC20A2, AOPEP, JPH1, ACMSD, FGF12, PLEC, RAPGEF2, AP1G1, POLA1, DNAH5, ARSL, CUL4B, KMT2E, ZXDA, SUCLG2, RENBP, ANKS1A, CASZ1, WDR7, SLC25A14, ASTN2, MEST, BICDL1, BRMS1L, DTWD2, ADCY2, PTN, GPR101, DGKI, PACS1, DENND11, C12orf60, IDS, PCDH7, TMEM167B, MAP3K19, PRRX1, ATP6V0D1, PLAGL2, NRXN1, MKX, CHSY1, COX10, RAD51B, COLEC12, RPL36A-HNRNPH2, OTX2, TCEAL8, ATP9A, CLEC3B, NCK2, PCNX2, CHIT1, SOBP, ASAP2, RBM47, ZNF182, ILKAP, MBD5, MAD1L1, CCBE1, NCOR2, PDE4D, PCBD2, CLCNKA, TMEM163, ZNF423, SH3BGRL, PRR36, NBPF1, PLAC1, HPRT1, GFPT2, GRIPAP1, NAP1L2, PAX7, SOX5, PITX2, NEB, DPP10, CHD4, CDH4, UBE2E2, KLHL26, AREL1, KCNIP4, CLDN18, N4BP1, SPMAP2L, BRD1, ZDHHC9, TENM3, KLHL8, VDR, TMEM154, MAP3K10, RAB6C, TIMP1, F8, MCTS1, DLGAP1, WNK3, ZNF292, HDAC6, FBLN7, PJA1, COL19A1, SIX3, MTMR8, CFDP1, KIF17, UNC45A, GLT1D1, RPS6KA3, RABGAP1L, SPACA5, GPNMB, TP53AIP1, SLC30A8, NUDT11, VAX1, IGF2R, PIP5K1A, CLUL1, MAP3K15, HDAC4, ALG13, PABPC4L, ARHGAP18, POLR1A, GNAS, ZIC3, FAM184A, ABCB7, ZBTB33, ERLIN2, RCC1, CLASP1, G6PD, CROCC, SH3PXD2B, NRXN3, GRIK3, FAT4, COL4A1, NPEPPS, BMP1, HSPB7, CELF2, CCDC177, CDH23, DYSF, MRC2, DSCAM, EIF2AK4, ZFYVE21, SLC25A5, LRRC74A, DTNBP1, CTNNA3, IMMT, MAP3K9, FAAP20, POU5F1, SMOC2, PRKN, SYN1, UPF3B, CDH13, PDZD2, ARHGEF9, DIS3L2, PACRG, TANC1, RP2, TMEM164, PIWIL3, DRC3, CPNE4, PSMD14, OCA2, APEX2, BDH1, PRCD, KLHL15, NFATC1, VBP1, ITPR1, DPPA3, TTC24, LRIT2, MRPL23, RUNX1, TRANK1, FSTL5, DMRT1, CELSR1, RPS3, IL1RAPL2, AGBL4, STK33, ATP6AP1, ZNF407, TUNAR, RILPL1, KCNQ2, NDUFB11, IGFL2, FAM174B, TRPC5, ASB16, PIGA, DDC, SYTL4, TSPYL2, TEX2, ADGRV1, CYS1, LIMA1, ANK3, STAG2, NOL10, LSAMP, HS6ST2, CFAP77, HIP1, C1orf198, CMC4, BSN, RUNDC3B, ITPK1, RAP2C, BRINP1, SAFB2, MSRA, BGN, BCL2, NLGN1, OTX1, EPB41L4A, BRWD3, MAGT1, TAFA5, SOX2, GAS6, FAT3, STARD13, CLCN5, ACSL6, SCML2, RNF113A, PIN4, PINLYP, EOLA1, GNG4, TEKT5, NADK, TTN, LAYN, JMJD1C, CPQ, TBC1D25, SKP2, CLGN, TDRD9, TWIST1, KIZ, CD19, DNAH11, PALM, SRPX, FCGR3A, EXD3, SH3RF3, PRPF31, SYNJ2, PAX3, USP12, TRAF3IP2, RAI2, CASS4, AGAP1, AUTS2, SETDB1, BIVM-ERCC5, ENAM, XRCC1, KCTD16, ERG, FOXG1, NLRC5, SMAD7, SALL2, PUM3, ARHGAP6, MTCP1, SPESP1, NDUFA1, ZFYVE1, MOBP, MORC3, ATPAF2, GBE1, PAX6, RIMBP2, RPL10, RPS6KA2, ALDH1A3, RNF213, PPP2R2B, ADCY5, CLTA, PPEF1, TARS1, HPS4, FYCO1, PF4, ZRSR2, SPAG16, ARHGAP39, BIRC6, AKT2, MMP26, GRK1, PFKFB1, ST6GALNAC3, COPS5, KCND3, RFLNA, GMDS, ABL1, POC1A, EXOSC5, NKAIN3, ALK, MCF2L, TENM2, ANKRD18B, HADHB, SETBP1, HDAC8, LRP1B, CSPP1, CCSER1, PHACTR3, HUNK, NONO, TSPAN8, TMEM255A, WDR55, ARX, CDK8, SPARC, ROR2, FAH, RNFT2, EPCAM, CDK6, BTD, PNOC, IRX5, ITM2C, EPB41L1, DAPK1, GSE1, FHOD3, NEXMIF, CHST8, THADA, TSHR, CAPZB, CD247, RABEP2, MMGT1, YLPM1, DENND1A, PITPNC1, GABRA5, POU3F4, TRPM1, EEF1AKMT2, COX7B, FAM81B, CEP83, PPP1R21, CBFA2T3, ICMT, MEIKIN, GLA, CAMK1D, TBX15, ZNF467, LYRM4, SLC25A18, EGR2, TCEAL4, ZDHHC17, PGRMC1, THOC2, HTR2C, SNRPN

Column: BDR2-115-205-s001.xlsx-IL_vs_SNL_hypo-DMRs_gene-Gene_name
Caption: were identified when considering CG content, including 1,225 hypermethylated and 1,486 hypomethylated DMRs (Table **S2**)  TABLE S2 Supporting information  Click here for additional data file
Genes (680): MAP3K15, CIAO2B, PCDHA13, RBFOX3, CHMP3, RELN, CD37, RASSF8, DNAH17, NPHP3, GLI2, CENPS-CORT, ABR, GSTA4, STK3, DCAF6, CAMK1D, ARHGEF28, WEE1, MSC, LMLN, SHISA6, JUP, WWTR1, LRRFIP1, GRIN2A, SNRPN, APBB2, C7orf57, DSCAM, HERC3, NFATC2, SYN2, OSR2, ARL15, LDAH, HEG1, NUAK1, FOXK2, ZDHHC14, CES2, POLR3B, IFI16, RNLS, FLT3, RNF212B, NPAS2, ABCA13, CMC2, GOLGA3, DCAKD, SEMA6D, MBNL2, IFNGR2, DYNC2I1, CMIP, VIPR2, CPN1, MTARC1, DACT2, NFIC, PPP2R2B, PAX5, SORCS1, SYN3, SIM1, ZIM2, TRIO, CUL9, GREB1L, CDH15, FAM151B, CCDC137, PCDH15, TCTN2, PODNL1, HIVEP3, PDCD1, KLHL14, ENOX1, OSBPL1A, GPM6A, TNFAIP2, MKLN1, TBX18, NFATC1, BBX, EHD1, HLCS, ATP9B, SGCE, PRLR, ZNF461, TNS3, SH2D3C, PIK3C2G, ANO1, CSGALNACT1, SLC7A2, TRAPPC10, CNTN5, ZMIZ1, RABGEF1, UBQLN4, OPCML, ITGB6, ADGRD1, N4BP2L1, LRRC49, MS4A4A, VWA3B, IL1RAPL1, RNF32, SIX2, TGFB1I1, THG1L, GRM7, SHANK3, FREM2, KCNJ1, KIF22, IRF2, ERC1, TRPM4, NWD2, FTL, VIM, LTBP4, DACH2, EPB41, ERC2, DCHS2, NKX2-5, MSTN, ATP13A1, DLGAP1, RAVER1, PRL, AKAP4, ANKS1A, PCSK6, BMP7, KATNIP, MACROD1, LHPP, CDH12, FGD5, PPFIA4, TTC39C, ARHGEF4, PRKCA, CBARP, CC2D2B, KIAA0232, PRDM16, EEFSEC, NAP1L5, CRISPLD2, UTP23, PGBD5, PCDHA8, C1orf159, FOXF1, THOC2, LRCH3, PI4KA, OR2AE1, RIT2, HERC2, LBX2, PARP10, RCCD1, SNX29, MEST, ZFAT, NINJ2, KNDC1, FRRS1, AFF2, NYX, HOXD3, RASA3, KLHL29, PTTG1IP, ZFP64, POLE, CADPS2, SDK2, PAFAH2, TOX, MBOAT2, MIDEAS, CTIF, CT83, IGF1R, RORA, TRPC6, HELB, SLC13A4, SAXO1, ATP8A1, AGPAT3, EIF2B5, CAPZB, SNU13, STIM2, ZNRF3, STK32C, MIPEP, NKAIN4, RBM41, GNA12, MTNR1B, HLA-DQA1, MSX1, GABBR2, RUNX1, CCDC107, KCND3, RAI14, LRRTM4, ASIC3, TMED4, SHROOM4, NFE2L2, CHLSN, PAX9, MPRIP, PHF8, PCDH11X, SFXN1, FBXO10, TNR, UQCC2, SUSD6, CRYL1, ENPP2, DMD, VEGFB, NR3C2, BOC, AMZ1, VGF, AOPEP, ACTB, EMX2, PCDHA9, SLC39A14, NRG1, KCTD7, NPFFR2, ACOT7, MICAL3, WBP2, MED27, PRKG1, TTN, PKNOX2, CSPG4, QPCT, ASS1, PABPC1, FGFR2, SPG7, ICAM3, CHST15, DCDC1, ADAMTS12, ISL1, CACNA1C, NAT1, EYS, TAFA5, TMEM178A, ZNF787, GABRB3, CROCC2, TMEM130, ACAD11, ALK, RCBTB1, CDYL, HECW1, PROS1, ADARB2, GABRA5, EIF3F, LYNX1, ACAA2, PCDHA7, TEKT5, PCDHA3, TTLL11, RERE, TCF4, MMS22L, RYR1, IQCH, ARHGAP36, PAX1, RBPMS, TCOF1, FGF5, THEMIS, PTGFR, RAB35, PLEKHG1, KIAA1671, PCDHA12, CACNG4, OSR1, OSBPL9, BCOR, CTNNA2, PCDHA10, CTSE, SLC45A1, NUDT12, ZCCHC14, LCORL, CELF2, PDZD2, COL4A3, ROR2, TEX11, CGNL1, GAD2, PPFIA2, ZBP1, CLDN14, RUSC2, ST6GALNAC1, SPIDR, ATP8A2, STARD13, PERP, PTPRC, FER1L6, ANXA3, PDZRN3, BUB1B, UTRN, KIRREL3, TRANK1, ABLIM1, BRD4, LIMA1, ABCB8, PDAP1, RIMBP2, KAT6A, SOCS6, FAM50B, IQSEC1, CCDC88C, RAD51B, DDX60L, CLMB, APBB1IP, ARHGAP22, ADAMTS18, LRRC27, PCDHAC1, ANKRD11, NEK6, TLE4, HM13, FBXW8, RFC1, EBF3, KIAA1217, CPAP, GRIK2, OCSTAMP, EFNB2, CSMD1, CDH4, ARHGAP6, MEIS2, COL6A3, RBM47, MAFB, TNNI3K, ROBO1, GLRX5, CD6, RBFOX1, DAAM1, C1S, CSMD3, EMCN, TEX29, SIK3, KRT5, TIMP3, LRP1B, TWIST2, NALF1, THSD7A, CEP43, ADCY5, PARM1, RGS9, ZNF114, TMEM131, HS3ST3B1, C6orf118, SHB, ACSF2, MYO16, OXLD1, CPXM2, SORCS3, PPP1R2C, HDX, ULK4, WWOX, ZFPM2, MCTP1, MCC, FAM9B, SLC39A11, MVB12B, LRRC53, BBS9, TBCA, IPO9, MCF2L, TGFB1, KDM6A, SH3BP4, ROBO2, TLL2, HSD17B14, TEX14, DSCAML1, PRKCB, SGCZ, RGS7, IL18RAP, ZEB2, ENDOD1, PCDHA5, PGS1, OLFML2A, CUX1, RHEB, OR1D5, PLXDC2, MAG, CYLC1, PHLPP1, SVIL, CALCR, PTPRN2, PIK3C2A, TEAD1, MGAM, MBNL3, LMOD1, NTN4, GALNT18, GABRB1, ELMO3, NXN, SLC12A8, B4GALNT3, COL4A2, SPOCK1, SNURF, MFAP3, CENPN, PDE6B, SORBS2, GRIN3A, KCNQ1, TRAPPC9, FZD10, CABLES1, PITPNB, NDP, CHSY1, CDH2, PCDHA2, TENM3, PRRX2, HLX, CROCC, RNF103-CHMP3, IPPK, CLUL1, BNIP3, TPK1, AGAP1, DNAJC4, BCR, VGLL4, AUTS2, NTM, SEMA3C, CPNE4, CDH13, RIN2, CCDC69, LGR4, MSRA, CEP97, ZNF536, PEG3, FNDC1, GALNTL5, FGF12, ST3GAL4, DPP10, DAP, ARHGEF7, EXD3, PLAAT3, BCL11B, MEIS1, DIRAS3, ZBBX, CTNND2, TACC2, ADAMTS14, PDLIM5, FPGT-TNNI3K, TOR1A, PAX8, DCAF8L2, DOCK3, TMEM163, EFNA5, DCP1B, PITX2, PEG10, HOXC4, SIX1, VCAM1, RNF130, NRN1, SLIT3, SORCS2, BTLA, SHOX2, AGFG2, FAABTP, RASGEF1B, ST6GALNAC5, TMEM132C, MAGI2, PRKN, TBX20, ANO8, ARHGEF18, AKAP19, COPS9, ARL6IP5, BCL11A, RBMXL2, PXMP2, PCDHA4, BHLHE22, PEMT, ENTPD4, EPHA6, NEMF, ATP7A, HIP1, ZNF423, JAKMIP1, DUS3L, UST, PCDHA11, DPP6, MYO15A, PRB2, NLGN4X, SIL1, PRKG2, ZNF532, ERBB4, KIF19, C7orf33, FHIP1A, ZHX2, PLAGL1, SAMD5, AR, CYP4V2, CFAP77, RPS29, DLX6, GNAS, LAMA4, NOTCH1, CPT1A, PMAIP1, PCDHA1, PITX1, CNIH3, PDXDC1, INPP5F, VPS54, ARHGAP15, STAG2, MAP3K7, MYT1L, CASZ1, IGF2R, CLCN2, LMX1B, XYLT1, USP47, FARP1, RAMP1, MTM1, WDR27, POLD3, PCNX2, IBTK, ALX4, CENPS, RILPL1, CDC16, SLC23A2, NEGR1, YWHAZ, CDH6, P2RX1, TNRC18, MYOM2, HAND2, NEUROG1, SYT12, IBA57, SGCD, TBC1D19, XXYLT1, SNTG2, SSX7, OTUD7A, PACRG, AMPH, MFN2, DCC, FOXI1, SLC12A6, TRIM4, MYLK, SATB2, JAG2, GRAMD4, WDR1, RRBP1, VTI1A, FHAD1, ATP11A, AHR, COL23A1, DNAH11, SERPINF2, TMEM91, THRAP3, DIP2C, CFAP46, TBCD, MYO18B, PPP6C, APH1B, CACNA2D4, BARX2, PARP11, PCDHA6, APBA1, ELMO1, KAT14, COL4A5, SLC35D4, TP73
